Gene lists read by software from the paper's tables and supplementary files (Rummagene). Names were converted to human gene symbols, whatever the organism studied; row order is not kept.

Genes (1980): PXMP4, GNB4, DBT, TAF5, C1GALT1, RALA, LAMP1, GAPDHS, NDUFV1, MCOLN1, MDH1, NOS1, PLOD2, GFPT1, GALNT12, TCF7, SLC1A1, IL6, CTNNB1, NDUFV2, SFN, MAP3K2, COX8A, ADH5, FUT3, BAD, CTSA, SLC8A1, DGAT2, RPN1, PPP2R1B, CASP8, RPS21, MAP3K4, DHODH, SRF, CH25H, MRAS, PPP2R1A, P4HA1, DPM2, RPL32, DHFR, YWHAG, SOD2, MAP3K12, EFNA1, RPL17, TAB2, SDHB, RCAN2, VASP, RPL26L1, NSDHL, MCCC1, LAMA1, SLC16A10, BNIP1, PPT1, PFKFB4, PSMA7, KCNMA1, GCDH, AKR1C3, DNMT3A, ABCA1, COL6A2, HYAL4, AQP1, ILK, IGFBP3, POLD2, PAK3, LDLR, ATP6V0A1, GUSB, COX7B2, EREG, SGMS2, IKBKB, TRIT1, MMP1, KAT2B, POFUT2, RPS10, NTSR1, ADCY7, ABCD1, GNPDA1, YWHAE, PLD3, MAP4K1, FPGS, PSMB6, EI24, HKDC1, WNT5B, NDUFA12, WNT7A, SIRT1, IL1B, CUBN, TBPL1, HTR7, TLR4, ALDOA, PDGFC, GALNT5, CLCA2, EPHX2, UAP1, MEF2B, PSAT1, FOXO3, OCRL, PIK3CB, ITGA5, RPE65, ATP6V1E1, ALG10, CSAD, PLPP2, PGAM2, MRPL9, ADPRM, PTK2, COL9A2, OGT, DGKG, ASGR1, SLC2A1, GNB3, RASGRP3, PSPH, MSMO1, FOXO4, WNT4, MTHFD2L, WNT6, PDE4B, TGFB1, RAB2A, RYR2, EHMT1, MRPL35, ABCB1, TAF11, RPL27A, MCCC2, RASGRF1, PLCD3, ST3GAL2, RPL12, DUSP5, ITGA10, GTF2IRD1, MAP2K2, PSMD7, CAMK4, MEF2D, TGFBR2, ACP6, DVL3, FGF5, PFKFB3, PNPLA3, ELK1, GGH, ARSB, GTF2H1, CACNA1S, GXYLT2, AGPAT1, GSTM3, PCYT2, SCARB2, TYMP, CAMKK2, LPAR1, TAF7, COL6A1, MED24, GTF2H2, CCNE1, DGKQ, IFNAR2, PANK3, PTGS2, SPTLC1, GNAO1, SGPL1, PHGDH, AMD1, SLC2A4, AASDHPPT, CUL2, MRPL18, PSMD2, ITGB1, INPP5D, COL13A1, TAF9, LPAR2, RASGRF2, RPL13A, ALDH7A1, ALOX12, RRAGD, DGUOK, BCAT1, NANP, G6PD, TPCN2, CSF3, CLTCL1, AK2, MRPL21, STAT3, CST3, RRAGB, MEF2C, CDK7, GMPR, DUSP3, GYS2, PRXL2B, PHKA2, NDUFS7, SLC5A1, CBLC, LPIN3, GSS, DGKZ, SUV39H2, ELOVL3, ATP6AP1, PRKCD, KYAT3, REV3L, ST6GALNAC6, HYI, POLR3C, ASNS, STX18, NDUFS6, PLCB4, ULK2, PLD2, IL1R2, ALG9, PKN2, ATP6V1A, PIGZ, SOCS1, RPS6KA3, CHST15, MED27, AFMID, ADI1, ATM, KIT, PRIM1, ST8SIA1, CD68, PAPSS1, DHCR24, MCL1, NADSYN1, AASS, HSD17B3, GLUD1, GNG10, GUCY2D, CRYL1, CHSY1, GATB, PIGB, SLC3A2, PIK3CD, GADD45B, HSPA1L, NSD3, B4GALNT1, MGAT5B, FADS1, MAPKAPK5, NR1H3, IDH3A, PRKACB, STRADA, SLC27A5, PIGF, ATP1B1, GPAM, ADRA1B, RPS18, GALM, PAK4, ADRA2C, CHRM3, FABP5, LAMP2, HACD2, ADK, TFRC, SLC12A7, POLA1, B3GALT4, INPP5J, PYGB, ALAS1, PRKACA, MITF, FGFR1, SHC1, ECHS1, PDGFD, LPCAT4, THBS2, PLA2G4C, CYP24A1, RPS4Y1, PPM1B, SLC27A2, CEPT1, ATP5F1B, ALDH1L2, RPL34, MYC, PLCD1, RPS27L, DUSP9, GALNT14, TCF7L2, GNG12, GPAA1, LAP3, MECOM, NT5M, PTEN, PPA2, DDB2, CACNG6, FUT9, RICTOR, HEXB, ADCY6, HSD17B2, CYP2R1, ABCC4, B4GALT7, POLR3D, SESN3, COL12A1, PPP1CB, CHKA, NDUFS8, RPL11, PTGES2, PGS1, MRPL22, PC, IL4R, IL7, TIMP1, ATP6V0A4, CHPF2, DGKA, PDGFRB, EXTL1, MRPS18A, PSMC5, CERS4, LAMB2, CHST12, FADS2, FLAD1, STMN1, SETDB1, SERPINE1, ENTPD4, MGAT5, ENPP1, F2R, TCF7L1, CTU2, SNAP29, KAT2A, CASP3, TIAM1, GANAB, AGL, GGA1, MAP3K8, PXMP2, HSPA1A, GDA, COX7A2, BAX, UQCR10, UQCRQ, TM7SF2, HMGCR, CPT1B, DUOX2, KMT5B, SARDH, ATP5MF, MED16, PTGS1, B4GALT1, NDUFS1, PAFAH1B3, COL4A6, GSTO2, AADAT, PSAPL1, ECI2, PEX12, SLC25A17, ARAF, IKBKG, ITGA1, POLR1B, LTA4H, TAOK3, STX3, TAF1, IL1A, LFNG, COL9A3, METTL2B, MOGS, CMPK2, CMPK1, MDM2, TAF9B, SGSH, ODC1, QRSL1, ROCK1, NMNAT1, POLG2, SETDB2, VDAC2, RAP1A, MRPL1, PON3, PSMB1, HSP90B1, CDK6, MGAT1, PPP2R2C, MRPS12, AK4, MYL9, GCNT4, PRKG2, GRHPR, MRPL28, PSMB9, AP1G1, VEGFA, RELA, CCNG1, CCND2, CACNG8, ME1, ATP6V1B1, IFNAR1, PPP3CB, RPLP0, PI4KA, CDA, TP53I3, AP4M1, SNAP23, GFUS, GNA13, GPX8, LAMA4, CRLS1, ECHDC1, CTNS, DDOST, FECH, CHEK2, SRC, CHST14, ITPA, RAB11B, KCNJ2, PFKP, DOT1L, AP3S2, PGM3, ADCY3, CACNA2D3, PPP1R3F, MED14, PCYT1A, GUCY1A2, ADCY5, ATP6V1E2, MAP2K4, SHC3, ULK1, COL5A2, ELAVL1, EXOC7, GUCY2C, NDST1, DECR2, ACADL, PRKCA, MRPL19, GFPT2, CST4, DPYD, CYP26B1, TK1, FAHD1, RENBP, CAT, FLNC, B4GALT3, GTSE1, LPAR3, FKBP5, RPS13, POLD4, PPP3R1, DVL2, SYNJ1, SMPD2, ACOX2, CDC37, IDH1, GTF2F2, PAOX, BDNF, ABCG2, M6PR, CTSS, KHK, LAMC1, MBOAT1, ATP5PD, TBC1D1, PIGX, ENTPD1, CHST11, NAT1, ALG12, NME3, HRAS, NCK2, CSF1R, ATP6V0D2, POLR3K, RPS15, MVD, PDE4D, ADGRB1, CAB39L, MRPL15, MAP2K6, RAC1, DGKI, ELOVL1, NSD2, CA8, FZD10, B3GNT3, TECR, NDUFA7, GNAI2, IFNGR1, UCK2, ATP1B3, NTF3, C1GALT1C1, EPHX1, IL1R1, NDUFA11, PNPLA4, PDE4A, PTGFR, NME1-NME2, NAGS, NMNAT3, SORD, PPP2R5A, GPAT4, P2RX6, SLC5A5, CERS5, PDIA4, CALML3, PRKAB2, GLCE, FLNB, BRAF, MLYCD, INPP5A, SLCO1B3, TAF4B, HPRT1, MAPKAPK3, ATP6V0C, NME7, GMPPB, RPL28, SLC27A6, RPS6KA1, CPOX, ACP3, STEAP3, ATP5MC3, MIF, RPL6, RPL8, ICMT, RPE, STK4, FDPS, RELB, ACO1, PPP2CB, CHSY3, DUSP2, TRIP10, PSMF1, ITGA11, DNMT1, MPI, KCNN4, TXNRD2, STK3, JAK3, PLTP, MRPS7, CYP1A1, NSD1, RPL19, NME1, ACTB, SOCS2, CBL, FOXO1, LEPR, PEX11B, CAMK2D, UQCRB, B4GALT5, POLD1, B3GNT4, STIM2, MAPKAPK2, PDSS2, TAF1L, ACAT1, TXNRD3, RPS6KA2, PIP4K2A, TNNC2, PHKB, LPCAT3, ACAT2, GSTM4, EBP, ALOX12B, CCNE2, SLC19A3, MOCS1, PFKFB2, GALNT7, FZD7, POLR1C, UGCG, RAB5A, GRPR, KCNJ16, NTPCR, CSGALNACT2, KSR1, B3GLCT, CHPF, ST3GAL1, CCNA2, COQ3, STX11, CKMT1A, NUDT16, MC1R, ENPP2, CDS1, MAP3K5, IMPDH2, TCN2, UGDH, MAN2A1, RPL37A, CHST2, SUCLA2, PPIF, PON2, LAPTM4B, HIBADH, ACSM5, GHR, GGA3, P4HA2, PGLS, FYN, MRPL3, NPR2, HMGCS1, BPNT2, SLC1A5, RAPGEF2, MTR, MYB, RPL5, RXRA, TPK1, ECI1, GALNT13, HMGCL, GALNT1, UBA52, FTH1, NDUFB4, PRKAG2, COX4I1, CYB5R1, MRPL12, ATP6V0B, ITGA7, CD14, SIN3A, MOCS2, COL1A1, IL2RB, COL21A1, ERCC2, UQCR11, CSF2, TAF12, ADPGK, GUCY1A1, H6PD, DERA, RPL18A, PERP, SDSL, WNT9A, PLPP1, ACSS3, ST3GAL5, TRAK2, GBA1, PKN3, HK2, GNA11, ITPR2, SLC4A2, COL3A1, PIP4K2C, RASGRP1, ADCYAP1R1, RAB10, HS3ST1, AFDN, PLA2G6, CHEK1, ARSA, P2RX4, HS3ST3B1, PLCB2, RASAL2, EGFR, FUCA2, AP3S1, GNAL, PNPLA6, ADRA1A, PDE11A, NME6, NLK, AP1M2, ITGA4, PLCG2, COX6B2, ORAI1, SRD5A3, GNE, PHKA1, CA9, SRD5A1, IDI2, GUCY1B1, GPX7, RYR1, FZD2, CREB5, TAOK2, KCNN3, AK5, MRPL10, ITGA2, PGAP1, LDHC, ACSM3, NAGK, PSMD8, RFK, CERS6, VAMP3, GPX1, SEPSECS, ALDH4A1, PIGT, SQLE, PIP5K1C, EHHADH, ALDH1B1, NGFR, IL2RG, ADSL, ACADSB, SHMT2, STAT5B, ACO2, JAK2, MGAT3, SLC12A2, HMOX1, SGK1, RPL29, PRDX5, UMPS, MRPS14, PRDX1, ITGA6, KYNU, RHOQ, PIGG, RDH16, RPS9, QDPR, PSMC4, NT5C2, ATP5PF, RPL36, PRKAG1, GGT6, MAPK11, EPHA2, ORAI3, ADCY9, RPS25, SORBS1, MTTP, RPIA, AGPAT4, APOA1, TNF, MRPS21, ACAA2, PPCDC, PSMD3, BTD, RAB27B, HEXA, FZD9, ADO, CPA3, SLC52A3, POGLUT1, MEF2A, RPL10A, PLCB3, PRPS2, GART, MRPL2, SOD1, ATP5F1A, ETS1, LIPE, EDNRB, UGP2, GLA, PPAT, PEX26, LAMP3, NF1, COQ7, PLCE1, COL2A1, PGM2, HMBS, TNN, DPP4, IDUA, PDPK1, SLC38A2, PIP4K2B, TRAF6, ARRB2, RDH10, PPP3CA, NAGA, ASH1L, GRIN2D, NR4A1, TP53, RPL30, MAPK12, AK3, TGFB2, UQCRC1, AKR1D1, COL1A2, ZMAT3, GALE, HSD11B1, ADRB2, FCSK, ITGB6, NRAS, MAPT, CA13, CHST1, PIK3C2B, GRK7, CYP7B1, SLC19A2, AKR1C1, RETSAT, YKT6, CD63, SMPD4, GGT1, STAT5A, PRKAA1, PEX19, STT3A, SYNJ2, PRKX, SLC11A1, TBP, EGLN2, LIPT2, CREB3L1, SLC25A4, COMT, PAPSS2, ACSL4, HSD17B6, BEST2, CTSH, TST, RFT1, PKN1, NT5C3A, SORT1, AP1M1, NDUFA13, FGFR4, AGPAT2, DUSP16, BTC, PPP1R3C, CPT2, SRM, RRM2, RPL7A, RPL24, NCEH1, CMBL, GRIN2A, VNN1, CTSW, PEX7, PLAAT3, MRPL16, GGCX, TRMU, NQO1, ADSS2, CACNB4, PNPO, PLA2G15, PMM2, HCCS, UQCRFS1, GCNT1, GSTO1, MVK, CKM, NANS, MGLL, HSPB1, CHST7, GLB1, MGAT4A, ECH1, RPS6KA4, RFNG, ALG3, HGSNAT, STAT1, CCND3, PSMB4, MKNK2, ABL1, CMAS, LSS, NTF4, TALDO1, LAMA3, NDUFA1, BCL2, DCTPP1, NDUFB7, RPS12, COL4A1, ESD, PPT2, PFKM, PPARGC1A, G6PC3, TXNRD1, GLUD2, GTF2I, MRPS5, SHISA5, NFATC1, COX10, RALB, PEX5, PLOD3, VEGFB, UQCRH, THBS1, GPT2, PLA2G4B, FGF11, APAF1, NCK1, CLN5, MAPK8IP1, A4GALT, HYAL2, CREB1, ALPG, NNMT, CCNH, PNMT, GNB5, CACNA1B, NUDT19, BLVRA, ACOT7, SPTLC3, NDUFC1, LDHB, EGLN1, DUOXA2, RPL35, PTK2B, ALDH1A3, UROD, POLR2E, GLO1, GNPAT, IGF2R, DCK, AP3B1, PTPRF, AVPR1A, SMPD1, MRNIP, AGPAT3, WNT2B, AOC2, ST6GALNAC4, LYPLA1, GOT2, HDDC3, NT5C, HSD17B8, PDHX, TPP1, PPA1, LPIN1, PAICS, HAGHL, INPPL1, ACSL1, PHPT1, HBEGF, NDUFS5, TBK1, RPS8, AGK, PMM1, CHST3, TTF2, C2orf15, STIM1, THBS3, CYB5R2, CSF1, DUSP1, NME2, MRPS2, ALPI, MPST, MAPK14, GCAT, MAT2B, RIMKLA, CDIPT, PPP1R12A, PGM1, SUMF1, PLPP3, CA5B, SLC5A6, CNDP2, EOGT, CCND1, INPP4B, CTSZ, ITGB4, GBE1, PCCA, HS6ST1, PTGIS, ITPKA, COL15A1, PLA2G4A, PRKAR2B, NDUFB11, SCP2, INPP4A, NDUFB5, GALNS, GNAQ, COMP, ME2, RAB3A, TAF13, BID, AP1B1, CACNB3, B3GAT3, AP3D1, HPSE, B3GNT7, RPL9, IFNB1, ACSL5, SLC24A1, GMDS, GSK3B, RGS2, GCLC, GTF2H5, HDAC2, RPL27, CCNA1, RPS23, PIK3C2G, CACNA2D1, PRUNE1, HSP90AB1, ALDH5A1, TYMS, CDS2, RPL4, OGDHL, MMP9, ATP2B3, GNS, PNPLA2, WNT16, AKR1B1, IDH3G, HAGH, RXRB, RCE1, EIF4B, BCL2L11, RASA3, TNFRSF10B, CEL, LAMB1, TP73, RPL37, RPL31, DAXX, PSMC3, RPS24, SPHK2, SPHK1, ST6GALNAC1, GNAS, SUV39H1, ACADS, RPL38, TF, ATP5PB, PIKFYVE, GTF2H2C, FGFR2, GXYLT1, ENTPD3, AP1S3, MGAT4B, COL4A4, ARSG, INSR, NTRK2, NRG4, PTGES, RALBP1, ITPR1, ARRB1, ADORA2A, STK11, HIBCH, MRPL4, PPCS, POLE3, NUDT5, PSMB7, USE1, CLTA, SDR16C5, PSMD13, MAP3K1, PHKG2, PSMB8, GYS1, DVL1, PAK6, DLAT, CYP27A1, PLIN1, EXTL2, PPOX, YWHAB, MAN1A1, CSGALNACT1, PLA2G12A, POMP, SCD, NDUFA10, DMBT1, CERS2, LYPLA2, ULK3, SPR, COX7C, CYP39A1, BBC3, CYB5R3, SLC19A1, MRPS15, GAA, RASA1, NDUFB9, SELENOI, TAF10, MAP2K3, TRAF2, PIGM, ASS1, ETHE1, DNASE2, MTFMT, HPD, GCNT2, EARS2, POLR2L, PLA2G7, SETD1B, ALDH1A1, EXOC2, PNLIPRP3, LAPTM4A, COX5A, EIF4EBP1, MRPS16, PSMD1, COL5A3, GNB2, PLA2G2A, SPP1, CTSC, ACSS1, NUDT2, GAD1, PTGER3, PNPT1, SGPP2, NMNAT2, THEM4, PRKAA2, GABBR2, TRPM4, PLA2G4E, FLOT2, GALNT11, MET, SUCLG1, PIK3AP1, NEU3, MARS2, PDGFB, PEMT, HTR2C, POLR2B, RAC3, FBP1, PECR, PDE5A, RPS27A, SLC27A1, PRKCE, PHLPP2, ATF2, NPL, SLCO1A2, POFUT1, STX2, ETNK1, MAP4K4, ALDOC, LAMB3, NFKB2, MRPL27, AP4B1, POLR3A, NOX1, PHOSPHO2, DUSP7, LDHD, ELOC, CLTB, SREBF1, WNT11, RPLP1, PPM1D, ST6GALNAC5, NFS1, SESN2, GALNT4, TNXB, SAT1, KITLG, PPP5C, KCNMB4, AMDHD1, SCLY, MRPL14, CLTC, MMP2, FZD8, HS2ST1, ACSS2, MRPL33, ELOVL4, MAN1A2, TRPV6, POLR1F, NDUFAB1, SLC17A5, KDSR, HRH1, KL, WNT3, AMPD3, ADRA1D, MAP3K20, PPP2CA, GMPS, SLC16A2, SCD5, ATP5MC1, INPP1, ACHE, AKR1A1, PPARA, GGT7, IDS, ADRB1, RPL3, RASAL3, TAT, LAPTM5, PRDX6, IDH2, ACADM, GLS, CREB3L2, RPSA2, PIK3CA, TAF6, RAB14, GAPDH, GPD1L, ALOX15B, PIGQ, GNA15, FZD6, FUT2, UQCRC2, GPX4, GTF2H4, CBLB, ADORA1, RHOA, OXCT1, MRPL34, DOLPP1, PANK4, NDUFA6, DPM3, SERPINB5, PCYT1B, FOLH1, PPP2R2B, GGT5, CTH, COL11A1, MAN2B2, STS, KCNK5, CRTC2, FLNA, BDH2, AACS, ELOVL5, ALG8, MBOAT7, BLVRB, MGAM, CCNB1, NNT, MUC7, CPT1C, PIK3R3, DPAGT1, POLR1E, NAGPA, HAAO, GNMT, INPP5B, MAP3K7, JUN, HSD17B4, RGL1, KCNE2, DEGS1, SMOX, MLST8, TBC1D4, FGF13, EPRS1, GTF2F1, AMPD2, MCAT, CPT1A, RPL22, GLUL, POLR2A, ELOVL6, PDE3B, YWHAH, FDFT1, ANGPT4, PFKL, SMPD3, TAF4, ELOVL7, IRS2, CP, TG, FASN, CYC1, GALNT6, MTHFD2, ITGAV, RAP1B, ENTPD8, GALNT3, CD82, STX8, CREB3L3, PCCB, RAB8A, RRAGA, PTPN1, MMACHC, RRM1, LIPG, RPS6KB2, P2RX7, GAB2, ATP6V1H, ARNT, CAD, PEX11G, DHRS3, PTDSS1, PPP2R3A, ACE2, NDUFV3, PEX6, PPP2R5D, NUDT9, KYAT1, B3GALT6, ABAT, PDXP, CANT1, MAPK7, RAPGEF4, MRPS9, GK, GALNT2, COQ5, POLR2H, COX6C, ABCB4, IL7R, GCNT3, GATM, CD38, ENO2, NDUFA3, ABCA2, LEF1, MAPK8IP2, MTHFD1L, LPAR4, OXSM, MAOA, AP1S2, PGAM1, EP300, ALPP, GOT1, ATP5ME, DBI, HNF4A, PSMB10, NPC1, HACD1, PYCR1, ATP5PO, PEX11A, SULT1E1, ALG5, PDE2A, ENTPD2, QPRT, IL6R, B3GNT2, PDSS1, HADH, SLC26A4, PPP1R3B, MTHFR, MME, GNG4, PDHA1, ATP5F1C, DPYS, ETNK2, RRAGC, DUSP8, RASSF1, RPS6KB1, PPARD, MED4, ALOX5, RRAS, RPL35A, GNAI3, AP3M1, PDE6D, CDC42, CRK, CACNA2D4, AHCY, SP1, NDUFA2, NT5E, PIK3C2A, POLE, RPS14, RPL15, RPS15A, TSC2, MAPK10, FN1, FGF19, B4GALT6, CACNA1C, RAPGEF1, ATP2A2, MRPS18C, RPL7, MPV17L2, LPGAT1, PAK2, B4GALT4, GALK1, FAR1, PMVK, TNC, PEX16, BET1L, NIT2, ISYNA1, NAPRT, PPP2R5B, ANGPT1, GNPTAB, VEGFC, COL27A1, CA12, XYLT1, RPL23, DHDH, TDO2, POLE4, ACACB, ASPNAT, TYRP1, CDKN1B, ATP6V0D1, CYP2S1, GPI, FKBP4, PIGL, NRG1, RASAL1, DDO, KCNJ15, LAMC2, PSMB3, TKFC, CAMKK1, ELN, FTL, AOX1, ORAI2, MRPL11, MAPK1, UPB1, COL5A1, GCLM, APIP, KCNE3, MRPS10, EXT1, TRPC1, NDUFS4, ADIPOR2, RPL14, EDN1, RPS26, PGD, TCIRG1, TUSC3, POLR2D, TBXA2R, HYAL1, TLR2, RPS6KA6, CACNA2D2, PDE1C, CERK, PTGDS, LAMA2, WNT10B, XDH, GALNT10, FUT1, ACLY, CTSO, COQ2, NUDT12, PI4K2B, POLR2G, LIPT1, CD36, MAP4K2, CALML5, ITGA2B, PAK1, GPLD1, ACSBG2, PHYH, COX11, PEX3, SLC9A1, EIF4E, MAP2K1, LPCAT2, B3GALT1, HS3ST3A1, PMAIP1, ACACA, PRKAR1B, UST, URM1, TH, ST3GAL3, GAB1, APRT, COL17A1, HEXD, POLA2, AKR1B10, PDK1, APOC3, VDAC1, JAK1, ST3GAL4, CA2, AKT3, CYP2U1, ST6GAL1, STX10, MGST2, ALDH9A1, MAOB, IDO1, ADA, ATP6V1B2, MAPK13, FZD4, APOA4, GSTK1, RPL22L1, AP3M2, GTF2H3, DOLK, BDH1, NCOR1, MRPS6, MRPL24, PIK3C3, PPP2R2A, STX1B, HSD17B1, CYP27B1, EIF4E2, FZD1, LPIN2, IL4I1, NADK, AKT2, DHRS9, NDUFS2, PSMD11, PTS, COL6A3, PLCB1, CAMK2B, RPS6, PDGFRA, CYCS, PTAFR, ACER3, GPD2, HMOX2, PPARG, POLR2I, UPP1, BRCA1, ACP5, MRPL32, CTPS2, CPS1, COXFA4, MAPK8IP3, WNT7B, PLOD1, FZD5, PSAP, MTM1, PIP5K1A, AKT1S1, NDUFS3, STT3B, VDAC3, UGT1A6, CTSF, DLD, ROCK2, FGF2, SLC27A4, SLC4A5, PDE7B, RASSF5, PDGFA, SETD1A, CYP1B1, TAF8, PRLR, ATP5F1D, RAPGEF5, ST3GAL6, FAH, MAPK8, PRKAR2A, MCEE, BCAT2, FPGT, POLR1H, RGL2, CYP2J2, STRADB, DTYMK, FGF1, TKT, MYLK4, ATP2B1, CD164, CACNG7, WNT3A, HDAC3, HS6ST2, ATP6V1F, ADH6, SOAT1, ATP1A1, MAPK3, MRPL36, ATP5MC2, MRPL13, CYP11A1, NGF, NOTCH1, NPR1, NDUFB2, PTPN11, GTF2A2, SESN1, ESR1, ALDH18A1, DGAT1, PTPRR, PKM, THRA, SYNGAP1, BCL2L1, IRS1, MAP4K3, HOGA1, NDUFB10, DCXR, GAMT, MRPS11, SLC36A1, MYLK, ACSL3, POLR2F, RPS2, GSTA4, MPV17, RIMS2, TAOK1, HSD3B7, POLR3G, NOTCH3, BPGM, GNA12, DDIT4, WNT5A, COASY, ABL2, ANPEP, CERS3, RAB3D, POLR3E, KCNJ11, GADD45A, RPN2, EXT2, COL7A1, ACOX3, PAFAH2, TAF15, DHDDS, IMPDH1, RPS11, SAT2, PRKAR1A, COX6B1, CFTR, PLCG1, NEU4, RASA2, ATF4, ALDH3B2, TNFRSF1A, MECR, SULT2B1, EEF2, CRKL, GANC, AGA, ITGB7, B3GALNT1, PIGV, SHMT1, POLR2K, STX4, HYAL3, RAC2, LYN, FGFR3, LCAT, ECSIT, HACL1, POLD3, IGF1R, ANGPTL4, ADORA2B, NDUFA8, KDR, RPL13, MINPP1, INPP5K, RPS20, ELOB, TAB1, OSMR, SNAP25, HNMT, CAMK2A, NFATC2, LPAR6, EXTL3, OXTR, ATP6V0E2, OLR1, MAP3K11, BCKDHB, RAB5B, ATP2B4, CTSB, MRI1, PGK1, ITGA3, NOTCH4, AMACR, FUCA1, CACNG4, NUDT7, IFNGR2, UPRT, GNG11, FUT4, FAR2, ALG11, IMPA1, ENOPH1, LIAS, NCOA1, FH
Column: 41598_2017_19010_MOESM14_ESM.xlsx-ZsG_vs_LN1-Unnamed_234
Caption: of each CoGE related to each 8 + 2 hallmarks. See also Supplementary Tables **7A**  Supplementary table 7A

Genes (1270): ID2, MAPK12, ROCK1, JAM3, MRPS11, INPP4A, MRPL27, TKFC, IL1R1, CD47, CCL27, TNF, ATG7, ELOC, ENDOG, CHMP3, PLAT, CD274, PIP4K2C, JUN, VASP, C3AR1, IL7R, GUCY1B1, POLR3G, FZD5, IRF5, C5, SIRPA, GLI2, DDB2, IL1RAP, TNFRSF1B, CORO1A, RCL1, STAT6, MASP1, PARD3, UBE2I, PI4K2B, IL15, HUWE1, RPL30, OSMR, BMP8B, TUBA1A, PPP2R2A, ATM, DYNC2H1, DNAJC6, AGAP2, VCL, ITGB7, PREX1, PLPP3, MED14, SUGT1, ATP6V1F, SBDS, AIM2, RPL8, FZD4, CHMP6, PLCB1, CD14, MRPS7, HLA-DRA, CPT1B, NOS1, VEGFB, MED24, PLA2G6, TCIRG1, IRF1, PDGFB, CUL4A, TLR4, SLC16A10, NFKBIB, ICAM3, UBE2G2, C3, NLRP3, UBE2K, ANAPC4, CD86, CXCL1, TNFRSF14, BCL3, ARHGAP35, MSR1, PDCD1LG2, FGF1, GNG10, CCN2, DGKZ, TEAD2, TNFSF15, PLCG1, PIK3C3, HMMR, WDR43, SIN3A, ESR1, RPL32, CXCL9, REXO2, CHMP2A, HLA-DPB1, MMP9, RAB5A, NLRX1, ROCK2, GP1BA, SDC4, WNT4, NRAS, TLN2, ICAM1, ELOB, PDGFRB, IL18, TNFRSF21, PLCE1, SOCS1, CARD11, RPS24, ATP6V1E2, PRKAR1B, GNA13, POLR2L, ACAP2, C4B, GAR1, UBA1, ACAP3, SEC61G, PLCB2, IRF7, GNAI3, WWC1, INPPL1, CYLD, C2orf15, ATG4D, CFL1, TNC, ATP6V0D2, THBS2, PRKAR1A, IL7, REXO1, SH3GL1, PPARA, UBE2Z, RPL26L1, MRPL13, UBA6, MYL7, G6PC3, ID1, LAMB1, DYNC1LI1, MRPS16, MAGI2, MAPK13, FN1, SNAI2, SPN, UBOX5, GIT1, CTSS, SPRED3, CDC16, ACTN4, RPS26, LLGL1, RPS6KA4, DNM2, RAET1E, MAPK3, TRIM37, INPP5B, MRC2, AP2S1, POLR3E, SPRED2, COL4A4, CUL1, ATP6V1A, CYBA, ADAR, TRADD, WDR36, TCF7L1, TCOF1, LDLR, RPSA2, CDC42, ACACB, SQSTM1, PTK2, HSPA5, USP8, YWHAB, UBE2S, ERC1, IL6, SLC9A1, CLCF1, PRKACA, GRK6, COL2A1, TBC1D4, F11R, COL4A6, MRPL11, CBLC, IGF1R, ITPKA, NLRP1, RPL35, VPS37D, EPS15, XRN2, TCF7L2, CADM1, TBL3, CLDN1, LILRB4, NTNG2, AMOT, SDC3, NCOR1, MRPS10, NFYA, MOB1B, TUBB6, ITGA2, BCL2L1, STAT4, SPRY2, WNT7A, TCF7, NCF2, DET1, IRAK1, CD70, AFDN, PIAS2, UBE2R2, ATP6AP1, PPP2R1B, RPL36, ULK1, RELB, ATP6V0D1, INPP5K, ARPC3, NFKBIE, HLA-A, RAB11B, TREM2, MDN1, INPP5D, CDC34, RIGI, KLRC1, MAPK8, CCL2, DYNC1I1, IL12RB1, CSNK2A2, NFKB2, STAMBP, SMAD6, RPS9, HLA-DPA1, CCL22, P2RY1, CLDN18, PIK3C2A, TLR3, UBE2M, GRK7, ADRB1, BMP7, THRA, SFTPD, NEO1, C2, ARAP3, ATP1A1, BMPR2, COL6A2, JAK2, SEC61A1, MAP3K7, SOCS5, ULBP3, CTSB, IL4R, RPS10, PIK3C2G, RPS23, ITGA7, LIMK1, PRKAR2B, COL3A1, L1CAM, EDA, SPRY1, NEDD4L, SIPA1, PRKAG2, BIRC5, SMURF1, CCND3, MRPS12, PIP4K2A, NCOA1, CNTF, C1S, CCND1, YWHAH, ITGB6, DDX3X, SKP2, PRPF19, SMAD1, APC2, CXCL11, JUNB, NXT2, ARPC5, CD22, IFITM1, UBA7, LATS2, CDS2, IL1B, BMPR1B, LAMC1, CD72, CUL4B, FYN, BCAR1, VAMP3, FOXO3, F2R, PPARG, F12, WNT16, NEDD4, ITPR2, GAB2, TBK1, GNB2, RPL24, MAP2K3, RPS12, IFNAR2, CLTC, PIP5K1C, ITGA11, UBE2O, HSPG2, FZD10, TUBAL3, SMURF2, BECN1, ALCAM, CCL20, IKBKE, NLGN4Y, ARPC1B, PDCD6IP, TLR1, ACSL4, MRPL22, RPS18, CSF3, POLR3K, NFASC, STAM, SMAP2, SPHK2, MRPS18C, SPCS3, TFPI, PTPRM, MPZ, ERCC8, VPS36, NOP56, JAG1, RPS2, POLR1C, PLA2R1, TRAF6, TAB1, RPL27A, ATP2A2, IL6R, MAP3K1, SNU13, ISG15, PLA2G4B, MAP2K1, ATP6V0C, TNFSF9, ACSL5, SOCS7, PSD4, VPS37C, CD74, RPL6, SHC3, CD1D, TAB3, UBE2NL, MED16, GHR, PPP3CB, INPP5A, JAK3, AZI2, NECTIN1, NOTCH1, NOTCH3, MGRN1, AIFM1, MRPL33, CADM3, DFFA, CREB3L2, IL15RA, RAN, CASP1, AP2M1, BRAF, ACTB, WNT5B, ARFGAP2, CFH, PRKACB, CAMKK2, TUBB, JAM2, EHD1, SYNJ2, PPP1CB, POLR3C, F3, RAB22A, RPP38, MAP3K5, ITGA5, WNT3A, STAT3, CCR10, TEAD4, PLD2, PLEKHO2, MRPL15, LCK, CCND2, RRP7A, AP2B1, WNT11, CDH15, ARRB1, RAB11FIP1, VCAM1, TNFRSF6B, PLA2G4E, CD244, SDC1, OSCAR, BIRC2, POLR2E, MYL2, UBE3B, GSK3B, TGFB2, MED27, NFATC2, WNT2B, SEC62, CDS1, TRIP12, MEFV, BIRC7, IL20, MRPS15, PPP2CB, CREB5, TNFRSF19, COL27A1, SOCS2, OTUD5, CSNK1D, VPS37B, MRPL2, ASAP1, MED4, ACVR1B, WTIP, TUBA1C, HSPA1A, PARD6G, HLA-C, TEAD1, NCK1, TLR5, ATG13, TNFRSF10B, RHOA, SAE1, ASAP2, ULBP2, OCRL, RPL13A, TP73, EDA2R, ANAPC11, GNL3L, MRPL24, MLKL, STAT2, TIAM1, TSC2, VTA1, IFNGR2, ORAI1, NGFR, CXCL10, RPL27, TNFRSF10C, VCAN, LYN, TUBA1B, WNT3, CDC20, MYD88, RET, TRAF5, PAK2, CCL28, ACTN2, PAK4, SRPRB, RAP1B, IQSEC2, IL11, BBC3, GNG11, DFFB, ATP6V1H, UTP15, MRPL4, JAK1, PIK3CD, GSN, ITPR1, FGFR3, MITF, CLDN3, TANK, CD59, UBE2W, CIITA, FZD2, TICAM1, ANAPC10, ARRB2, DVL3, POP1, HERC3, MRPS2, GNB3, CD40, IRF3, EPN1, ARAF, KLRC2, DLG4, CUL2, IMMP2L, MAP2K6, RELA, DVL1, MAVS, PLAUR, BPNT2, NRCAM, PLA2G4A, MRPS5, ITGA1, RHOBTB1, SRP19, ARAP2, TNFRSF9, RASSF1, INHBE, CASP3, SRP72, IRAK2, EP300, SHC1, CAPN2, ARPC2, POLR2F, POLR2K, RPS15A, LAMB2, CSNK2A1, POLR2H, WNT7B, SH3GLB1, ATG12, PLA2G4C, VPS25, TYK2, AMPH, TNFAIP3, MRPL35, CYCS, PSD3, FOLR1, COLEC11, LAMB3, RPL7, STK11, FOXO1, PXN, UBE2D3, TNFRSF11B, KAT2B, GNG12, XPO1, TNFSF4, SLC2A4, RPS27A, PTGS2, MARCO, RAB11FIP4, KLHL9, ADCY7, ARHGEF1, IL13RA2, ITGAM, NHP2, GUCY1A2, NGF, PRKAR2A, CTNNA1, RAC2, HERC4, PRKCE, EPN3, SPP1, XIAP, ITGB2, NRXN2, CLDN4, STX12, POP7, ATG5, IL1R2, BMP2, TBKBP1, CCL26, MRPL19, RAC1, EHD4, IL13RA1, TNFSF11, CAV2, KEAP1, TNFSF13B, VAV2, TH, HSPA4, CDH2, FERMT3, ITGAV, RPS6KB1, TOLLIP, LEPR, AP2A1, ARPC1A, YWHAE, LIFR, PLCB3, GNB4, RAB5B, AXIN2, RHOBTB2, RPS21, PIAS4, DNM1, CSF2, ITGA4, PTEN, IFIH1, STX18, PIK3CA, CCL5, CD99L2, NCAM2, MMP2, CD36, NFYC, BMS1, MARCKS, STUB1, DNM1L, FZD6, UBE2D2, IKBKG, TNN, MYLK4, RPL7A, NFYB, SCIN, CREB3L1, DGKG, DVL2, F8, ACSL1, RPS8, RPP25, LAMA3, RPL34, APAF1, RPS6, RAP1A, PRKCD, KDR, DLG2, CARD8, CD38, BIRC3, SMAD7, IL1A, PIK3C2B, IL18R1, AKT2, DHX58, IQSEC1, TUBB2B, TEC, GNG4, COL6A3, ITGA2B, IFNGR1, CFB, IRS1, LTB, WASF1, MAP2K4, MRPL9, UBA52, WASF2, F5, RPL31, GLG1, PLAU, FZD7, MTM1, NOL6, PATJ, PIKFYVE, FADD, RPL29, CRKL, MRPL32, RPL19, MYC, SLC16A2, PIN1, SOX2, SMAD2, HDAC3, MRPL1, CREB1, IL20RB, COMP, RPS4Y1, TFRC, NXT1, SRC, CPT1C, RPL28, RPP25L, TXK, PAK6, IFNAR1, MRPL14, GRK3, KLHL13, PLPP1, CD44, MAPK11, BRCA1, ITGA6, PML, RPL22, RPL17, ACSBG2, CALML3, SIGLEC1, ATF2, CAV1, CXCL12, CNTNAP1, UBE4B, EDAR, IL2RB, SH3GL3, DGKI, RPL23, ADCY9, TAP1, ATG10, CD7, NECTIN3, PIAS3, RPL22L1, NLGN2, NF2, FGFR4, ACAP1, OLR1, RPL35A, PDPK1, ACSL3, RPL18A, SLC2A1, AKT3, ITGB1, TAPBP, VTCN1, RPL37A, CHMP4B, RPP30, VEGFC, HLA-G, CDIPT, PAK1, THBS3, PYCARD, XRN1, CFLAR, SELL, CSF1R, RPS20, TNFRSF10D, DDB1, COL4A1, CCR7, RNF125, SPRED1, CFI, DAPP1, HRAS, COL11A1, SDC2, ATP1B3, SMAP1, FZD9, CRK, TGFBR2, GADD45B, TBXA2R, CLDN23, MRPL18, RPL10A, ATP6V1B1, MSN, MRPL16, UBA2, IFNB1, RILP, RPL13, HDAC2, CHMP7, TNFRSF8, WWP1, BAD, CARD6, ATP6V0A4, TNFRSF1A, RAB11FIP3, INHBC, ADCY6, CD81, WNT10B, NFATC1, MICB, HLA-DOB, PDGFC, CBLB, BIRC6, TGFB1, PPP1R12A, RPL37, FBXW7, CFD, TNFRSF12A, IL12RB2, LSG1, PPP3CA, MAPK14, NOB1, PAK3, CASP10, PLCG2, CTNNB1, RCAN2, FLT3LG, MRPL34, YWHAG, M6PR, ANAPC5, SOCS6, BID, GNAS, STAT5A, VPS4B, CALML5, CD8A, AGAP1, CLTA, GNL3, ADCY3, PLPP2, CNTN2, BLNK, IL21R, MRPS18A, EGFR, EIF6, PROC, PIK3CB, PRKAA2, RAB7A, IL12A, PARD6A, CXCL2, ATG4A, IL2RG, ATP6V1B2, BCL10, MYO10, ULBP1, KIT, CSF1, WDR3, ITGA3, EEA1, PRKG2, PIK3R4, IMP4, IL23A, SELPLG, IMPA1, POP4, HLA-DQB1, DROSHA, RPLP0, PLCD1, MYL9, INHBA, TNFSF14, RPL3, GNAQ, PDGFA, ADCY5, EPN2, TUBA4A, UBE2Q2, MRPS6, POLR3D, RIOK1, ACP5, CDH3, RPL9, SH3KBP1, CR2, LDLRAP1, NEGR1, AP2A2, WDR75, IFNE, CUL7, WWP2, SERPING1, PTPRF, FHL2, RABEP1, LAMA4, RPS27L, UBE2D4, COL6A1, MAG, RPS13, CLDN9, ATP6V0B, WNT6, NKD1, KITLG, SEC11C, GTPBP4, B2M, MET, TREX1, CHMP5, MAP3K8, PFKP, IL24, TP53BP2, THBD, CISH, ITGB4, UBE3C, LRRC4B, RPL5, RPS6KB2, TNFSF10, NOTCH4, CNTN1, MRPL12, IL17RA, DAB2, RAB11FIP2, PIP5K1A, TUBB3, BCL2, ATG16L1, ATG4B, ATG4C, RPS11, PTK2B, MRPS14, UBE2G1, COL1A1, ANAPC2, MOB1A, LAMP1, GUCY1A1, IL6ST, FGFR2, LIMK2, CD276, RXRB, CLEC7A, ASAP3, THBS1, UBE4A, CBL, PTGS1, MID1, INPP4B, CDH4, EHD3, PFKFB2, SYNJ1, ATP6V1E1, RAB11FIP5, CXCL8, PRKAB2, WASF3, RIPK1, UTP6, HSP90AB1, UBE2J2, NOD2, TNXB, STK3, RBSN, UTP14C, TRAF1, MAP2K2, CXCL14, DGKQ, PDGFRA, LAMA2, SERPINE1, PDIA3, PPP2R2B, CLDN15, TNFRSF11A, RAC3, PVR, MPZL1, ATF4, ACVR1, RPS25, GNB5, RPS14, ADIPOR2, PRLR, CXCR2, IL22RA1, PIP4K2B, TNFRSF10A, CASP8, LAMC2, FGR, FZD8, HLA-DRB5, HLA-B, DLG1, NCF1, STAT1, BAX, CASP6, TLR2, PROS1, RPL15, LY96, UBE2H, WNT5A, HSPA1L, C1R, IKBKB, CLTB, INPP5J, ANPEP, PARD6B, RPL11, MME, PPIL2, PTPN11, MAPK10, MRPL10, PI4KA, CAMK4, SPRY4, RPLP1, PPARGC1A, AGRN, PRKX, PPP2R1A, HLA-DMA, RPP40, SH3GLB2, COL5A1, RASSF5, TAF9, LAMP2, FZR1, PRKCA, ITCH, LHB, PPP2CA, RPL14, RFXANK, INHBB, TAB2, CDC26, TSG101, CANX, PPP2R2C, NECTIN2, RPL4, GNL2, MAPK1, NCAM1, CHMP4C, POLR3A, DGKA, ATP6V0E2, IFI30, RAB31, MRPL21, WNT9A, FOSL2, TP53, MRPS21, MRPL28, GNAI2, FOSL1, TUBB4B, IL20RA, TRIP6, ITGA10, IMP3, RASSF6, UBE2A, LEF1, RIOK2, PLCD3, UBE2L6, CXCR1, CXCL3, PRKAA1, PLCB4, OCLN, TUBA3C, RAPGEF4, IRAK4, MARCKSL1, STAM2, PPP3R1, COL5A3, UTP14A, CPT1A, STAT5B, AXIN1, SNAP23, CALR, VPS28, PIK3R3, NCK2, CAMKK1, SPHK1, RAET1G, NOP10, MDM2, RASGRP1, ULK2, SPCS1, RPL12, SKP1, IRAK3, PRKAG1, COL1A2, KAT2A, POP5, EHD2, MRPS9, MRPL36, ARHGEF12, CD9, RASGRP3, UBE2Q1, LAMA1, RPS15, CASP7, TRAF2, STING1, THY1, ATP1B1, ADRB2, MRPL3, RXRA, CREB3L3, PIK3AP1, MYLK, MICA, STIM1, ULK3, IRS2, FZD1, CDC27, INPP1, VEGFA, RPL38, NOX1, ATG3, COL5A2, GP5, PRKCQ, ATP6V0A1, PIGR, CLTCL1, GRK5
Column: 41598_2017_19010_MOESM14_ESM.xlsx-ZsG_vs_LN1-Unnamed_236
Caption: of each CoGE related to each 8 + 2 hallmarks. See also Supplementary Tables **7A**  Supplementary table 7A

Genes (533): LAMB3, PIK3R3, XIAP, ATP6V0D2, NUPR1, RALA, PLAT, PXN, DOT1L, GOLPH3, WNT3, BID, DDX5, SERPINB5, KAT2B, MAPK7, EZH2, ROCK1, HCLS1, KIT, TRAF1, CREB3L1, ITGA6, MMP9, CD40, ANK1, MEIS1, KIF23, MMP2, UBE2I, CALML3, NOTCH1, ETV7, PDGFRA, GSTO1, TIMP3, GSK3B, FGFR2, PRKCA, WNT3A, SS18, HBEGF, FGFR1, ETV4, AFF1, CEBPA, ATM, TRADD, MAPK3, MSH3, DVL1, CD86, RAC3, BMPR2, FLI1, JUP, NRAS, RARB, FGF11, IKBKG, HNRNPK, ARHGEF1, KYAT3, IRS1, MLLT3, TRAF4, NFKB2, CTBP1, KAT2A, EML4, CREB3L3, RB1, MEF2C, ADH5, VDAC3, MAPKAPK2, CASP3, RASSF1, ITGB7, CDKN2C, RXRB, LAMA3, TCF7L2, SUPT3H, TFE3, SUFU, BRCA1, HRAS, APAF1, SND1, LAMA1, RASSF5, WNT16, HSP90AB1, PLCE1, HHIP, CCND1, PIK3CB, SSX1, IKBKB, PPP1R12C, TWIST1, TWIST2, CDK6, PIM2, MSN, IL1R2, CREB3L2, DAPK2, FH, DDX3X, STK36, FLNC, RECK, CALML5, HOXA10, AXIN2, FZD10, STAT5A, TP63, PDGFRB, TLR4, VEGFC, ELOC, ETV1, SIRT1, MAPK8, RET, ID2, CTBP2, BMP2, LYL1, NR4A3, PIK3CD, DNMT1, TCF3, ITGA2, HLA-C, EGFR, TNF, HOXD10, PLCG2, MAD1L1, LAMC2, SDC1, YWHAE, EPAS1, SMO, CTNNB1, FLNA, STAT5B, PAK3, BIRC5, HDAC8, JAK1, PRKCE, SP100, BMF, DAPK3, RAC1, CYP1A1, HPSE, ACTN2, ITGB1, GTF2H2, RALB, MAP2K2, MAF, ITGA5, RAP1B, FLNB, ZBTB16, COL4A6, POLB, CSF1R, PPP1R12A, MYC, CREB1, GTF2H2C, ATF2, ELANE, FZD4, RDX, HDAC5, IGFBP3, FGF19, LUM, BCR, PLAU, TRAF6, MET, CDC42, PIK3CA, CCR7, LAMA4, PBX3, SKP2, RPS6KB2, IRS2, GSTO2, EPHX1, YWHAH, HSPG2, IGF2, MAPK1, ABCB1, CRK, CTNNA1, TYMP, RUNX2, ELOB, CCNE1, JAK3, COL4A1, FZD2, ETS1, CTTN, GTF2A2, WNT5B, GTF2H3, CCNA2, SP1, CDK14, ITGAV, HMGA2, GSTM3, RELA, DNMT3A, ARNT, DLG1, HPGD, IL6, VEGFA, ASPSCR1, TIAM1, IQGAP1, WNT7B, WNT4, BIRC2, HDAC3, ITGAM, WNT10B, C3, PDGFD, ITGA3, GSN, MECOM, TFG, IGF1R, CCNG1, EIF4EBP1, LYN, SMAD2, GLI1, BAIAP3, EGR3, GTF2H1, PAK6, FOXO1, SMAD1, EGLN1, TCF7L1, TNXB, CUL2, PRKX, MRPS18B, HDAC6, SCIN, APPL1, CDCA5, WNT2B, FADD, MRAS, ITPR2, CBL, TGFB2, NCOA4, STAT1, ARNT2, FGFR3, ETV5, PLAUR, BMI1, RASA2, LAMA2, MSH6, ESR1, H2BC21, LAMB1, WNT6, STK4, MAPK13, KYAT1, HSP90B1, YWHAB, MDM2, WNT9A, FOXO3, FZD8, MEN1, CRKL, ITGA2B, GSTK1, ST14, TP53, ADH6, EGR2, TRAF5, MLLT1, CBLC, GSTM4, ILK, BCL2, E2F1, THBS1, EP300, ITPR1, PROM1, FRS2, AR, CDC25A, SLC45A3, TFAP4, DAPK1, CDC25C, CXCL8, CKS2, HSD11B1, CYP24A1, ABL1, MAPK12, ACTB, FZD9, PML, CAV2, NFKBIZ, ARHGEF12, PTK2, TPR, HDAC2, ALDH3B2, MAPK14, CCND2, STAT3, H2BC5, PPP1R12B, HLA-G, ATP6V0D1, CASP8, BIRC7, HOXA11, CHEK1, PDGFC, ZEB1, IL6ST, PMAIP1, AKT2, FZD1, SPINT1, ZFPM2, SDC4, DVL3, NKX3-1, NAT1, RHOA, PTGS2, DCN, MMP1, GSTA4, CAMK2D, HDAC7, CCNA1, PRKACA, VAV2, PRKACB, STMN1, MITF, COL4A4, CYCS, TNC, TAF15, SRF, LAMC1, PDCD4, DDB1, CAMK2A, TBP, PAK1, MSH2, SOCS1, SDC2, RPS6, GLS, TRAF2, EIF4B, RAC2, BRAF, LMO2, BCL6, DVL2, IRF7, GTF2H4, VIM, FLT3LG, LAMB2, CDC20, FZD7, PIAS2, LEF1, RPS6KB1, NCOR1, CDKN1B, BAK1, RANBP1, PTCH1, BCL2L1, RALBP1, PPARG, FZD6, MLH1, GSTP1, HLA-B, CYP1B1, VEGFB, EYA1, PAK2, ALDH1A3, SHC3, BRCA2, PTPN11, ERG, FGF5, FN1, KLF3, APC2, NOTCH4, NUDT16L1, PDPK1, JMJD1C, MGST2, TGFB1, E2F2, PTEN, MAPK11, ACTN4, PLCG1, PBX1, TBPL1, PDGFA, ZEB2, NGFR, NOTCH3, PKM, FGF1, MCL1, PDGFB, SIN3A, HMOX1, TLR2, WNT7A, FGF2, MAP2K1, GAB2, MAPK10, KITLG, CCND3, CD44, WNT5A, WNT11, BIRC3, CD14, CAMK2B, DDIT4, SPRY2, H3-5, TPM3, SRC, UGT1A6, ARHGEF6, CSF2, BAX, JUN, BCL2L11, EIF2AK2, HDAC4, CD63, KDM6A, SLC2A1, SHC1, MMP16, HDAC1, RXRA, TCF7, CBLB, PPARD, FGF13, SOX4, RAPGEF1, TGFBR2, H2BC14, ROCK2, RUNX1, ARAF, RARA, LDB1, FUS, KDR, TMPRSS2, TNN, RRAS, AXIN1, FZD5, ATF4, H2BC11, MARCKS, PAK4, AKT3, YWHAG, RAP1A, IL2RB, HDAC10, DNAJA3, H2BC26, H2BC12, HHEX, BAD, HLA-A, EGLN2, IRF3, ELK1, GAB1, ETV6, COL21A1
Column: 41598_2017_19010_MOESM14_ESM.xlsx-ZsG_vs_LN1-Unnamed_238
Caption: of each CoGE related to each 8 + 2 hallmarks. See also Supplementary Tables **7A**  Supplementary table 7A

Paper: PMC5792437 (part 50 of 66)
